Paper: PMC7619463
Gene lists read by software from the paper's tables and supplementary files (Rummagene). Names were converted to human gene symbols, whatever the organism studied; row order is not kept.

Column: EMS218175-supplement-Figs_S1_S5.pdf-0-Unnamed_0
Genes (10): TRAM2, PLPP2, SLC2A3, ATP2B1, HMGCR, MCOLN1, CLCN3, TRPC6, ASGR1, FDFT1
